Source: Rummagene, which extracts columns of genes from supplementary tables. Genes are given as human symbols even where the study used another organism, and not in the table's order.

Genes (6): CCL2 CCR2 CCL5 CXCR2 CXCL14 TLR4
Column: v1.xml-Table_1-Molecule

Paper: PMC3381420
